Paper: PMC12146483
Gene lists read by software from the paper's tables and supplementary files (Rummagene). Names were converted to human gene symbols, whatever the organism studied; row order is not kept.

Column: tbaf010.nxml-Table_3-Drug_targets
Genes (11): DPEP3, RNF43, CD22, SEZ6, MUC16, EGFR, FOLH1, TNFRSF17, CCR7, DLL3, IL3RA
